Paper: PMC12165929
Source: Rummagene, which extracts columns of genes from supplementary tables. Genes are given as human symbols even where the study used another organism, and not in the table's order.

Column: 12672_2025_2912_MOESM1_ESM.txt--Supplementary
Genes (19): NLRP3 CDKN2A DBT DLD NFE2L2 PDHA1 GLS MTF1 FDX1 ATP7A DLST LIAS ATP7B GCSH PDHB SLC31A1 LIPT2 LIPT1 DLAT
